Paper: PMC11683556
Source: Rummagene, which extracts columns of genes from supplementary tables. Genes are given as human symbols even where the study used another organism, and not in the table's order.

Column: CAM4-14-e70531-s003.xlsx-Sheet1-Upstream_Regulator
Genes (1248): MYB ELANE IRAK1 EGFR PABPC1 SFTPA2 APOA2 CLOCK REV1 UXT ID1 TASL CDKN2B ITGB1 SNAI1 LIN28A RB1 CUX1 FAS ZNF507 IFNL1 SRSF3 LOXL4 THRB IRF8 CUZD1 ADAM9 CDCP1 NTRK3 INSIG1 CCN2 DDIT4 MED13 SMAD4 GSTO1 PLAUR MARK1 CLCA2 UPF1 MAPT MITF E2F6 EN1 MYADM NCOA3 WAC FANCC MDGA2 SMPD3 KDELR2 PPARA SYK MASTL HSD17B12 CPA1 HSPA5 PAEP THOC1 FGFR2 KIRREL1 N4BP1 CHCHD5 LATS2 BMP7 SESN2 EBI3 MAOA CHD4 TNIP1 LPL CBFB NFKB1 LSM10 SPP1 ARF6 LLGL2 DNER TIA1 RFXANK ZNF217 SMARCB1 TGFB1 PTPN6 TRIB3 GGCT CXCR4 TFAP2C TENM1 HMGCR CDH1 RBM3 CHI3L1 ZBTB7B CDH5 PDCD4 SRPK1 CCN6 IRGM MED12 E2F3 SRF BPI PADI4 H1-3 BARD1 CDK9 MEMO1 HDAC6 SRC NPR3 CDK6 BAMBI GPS2 NOTCH4 NLGN1 HNRNPM ANGPTL3 SOCS1 HAND2 BIN1 MKI67 RTKN MMP9 KMT5A RIGI FOXO3 USP22 PTGER1 TEAD1 RBL1 KAT2A SLC39A4 MUCL1 CXCL14 CHMP4B VCP PCDH11Y RHBDD1 SLC37A4 MAP2K7 MMP2 CTTN HAVCR1 DAB2IP UBQLN1 SIX1 CALR PROK2 EGR2 CTNND1 HIF1A TRAF3 DELE1 CARM1 JAK1 AHR RBM39 PTP4A3 MPC1 CD81 SATB2 MOGS BCL11B IFNG PBK LOX NTRK1 SUZ12 FOXF2 BCL6 GLUD1 HSF1 LCOR ACER3 MAPK3 HDAC4 HOXD13 DPP4 BLOC1S1 ITGAV WFDC1 SGF29 SLC39A8 FARP1 CDKN1A NEUROG1 PKNOX2 RBM5 PIK3CA TNFSF10 ITCH PRKCB LDHA AMFR SALL4 YWHAQ TGFBR1 CTBP1 CACNA1S JUND MAPK12 RNF138 EGF KLF5 TBC1D16 CXCL12 ID2 QKI ID4 CTSG TLR3 BANF1 TRIM3 DUSP1 SMAD2 SMARCD3 BTK SQLE PTPN3 MED13L NEUROD1 FDFT1 NEDD9 NGFR CHUK ISLR FGF8 ITIH5 PRKCD RNF40 RAD21 BRCA1 NUPR1 SDCBP SIRT1 ACAN SOX30 CPXM1 SATB1 CCDC8 HELLS TREX1 ALG6 ATF2 SRA1 GPAT4 ECSIT TRIM28 CRISP3 TET1 ZC3HAV1 ALOX5 MAP3K3 ARF1 XBP1 DUSP4 DLK1 STK4 ESRRA NFAT5 UACA PELP1 FOXM1 KPNA1 EFNA4 ZYX EFNA5 FNDC3B ERN1 LPCAT1 CDX2 MFAP5 RYBP TDRD9 CSF3 BMI1 ATP2A1 GPI SP3 HUNK IRF1 RNASEH2B MAP3K21 DDC NFE2L2 CFH TERT ELAVL1 WWC1 COL18A1 ANO1 DNAJA3 NOX4 TAF6 H6PD TP63 PPP3CA ACVR1 HNRNPA2B1 RRS1 EFNA1 NANOG PIWIL4 AGPS GRN FOXL2 THAP11 TNFRSF10D SRY ZMYND10 TMSB4X RAI14 ZNF652 EGLN1 KLF11 SRSF2 HBEGF CDK14 GLS OGT PARP1 CAMK2B UBE2E2 WNT5A UBA1 BTN3A2 ITGB3 ATF3 DNAJB11 RPS6KA3 URM1 TOR1AIP1 CLDN7 TBK1 FOSL2 EIF3E PTAFR IKZF3 EXOC5 HTR1A TP53 FOXO4 IL36G MRTFB PTPRJ TP53INP1 IGF2BP3 PES1 DDX28 PPID CSF2 SCD USP18 NOP2 DLGAP1 MCAM PRMT7 HMGN2 E2F4 CAPNS1 NGF SEMA4A PRKAA2 F2 COPS5 GDF11 ABCC2 AGT TXN SYVN1 DICER1 TCF7L2 CEACAM5 LCK JAG2 SF1 DEF6 WIF1 SNX27 PRR13 EHF FAF1 MIA AR TGFA PIK3R1 STK11 COP1 MTDH EOMES ISG15 ACSBG1 FTO JUNB NR3C2 LECT2 RFX5 ARTN PCBP2 HDAC2 CHMP4C EDNRB FZD4 NELFE CDK5RAP3 RANBP2 TOMM20 SNAI2 SSH1 SOD1 MAX TET3 CYP1B1 DEPTOR CAPN3 NONO OAT EHD2 TOPBP1 SYCP3 L1CAM SOX2 IFNGR1 ALK WBP2 ELK1 IGFBP2 JAK3 PRKDC CNOT7 POSTN ZEB1 HIBCH RAD51AP1 NUP98 HMGXB4 TAB1 ARHGEF11 MRTFA EFNA3 METTL3 TRPC1 SIN3B USP37 TPI1 ENAH SEC63 BAHCC1 SPDEF TP53BP2 IL3 NAALADL2 LEP MYO6 DUSP11 ATP6V1C2 TNFAIP6 PRKCE IRF3 CADM1 SLC2A1 POMGNT1 ETV5 GCDH PACSIN2 FH PRMT1 BRD2 ELOA SEMA3A FOXF1 H2AX TEAD3 FZD8 SHH MECOM NHERF1 CNOT12 ILF3 PRSS1 OGG1 RPSA IKBKB PDGFRB GPER1 NDUFA13 RSL1D1 ALDH2 RNF146 TRA2B CXCL8 TBXT UGCG PML F3 CYGB PRKACA TET2 INPP5F PTBP3 HRAS LIMA1 TAL1 ALG8 RABL6 PYCARD CD14 PRDM5 HMMR NSD3 PRPF4 ALG10 CCN4 LAS1L ATG7 PPP2R5C CLDN1 KITLG ZBTB48 HNRNPH3 ZNF263 FRK MZF1 EXOC7 GNA13 MAP2K2 RRP15 MTO1 RAD51 MAN2C1 BCAS2 EIF4A3 CAPN6 KDM6B LGR5 PDLIM1 PROX1 WDR4 RHOQ NMNAT1 SMARCA4 HNRNPL MYC IRF4 EHMT1 S100A4 ZMYND8 CST5 SREBF1 STAT2 RASSF3 ABCB7 FOXA2 INS CCND1 IARS1 DDR2 CD24 TBX5 FAM117B H4C16 PANX1 NOTCH1 ESM1 PRKCA TNFSF15 STAT6 PCLAF ESR1 SLC52A1 RAP1GDS1 EGR1 HNF4A RASSF5 GAPDH MDM2 CDK19 MEF2D TEAD4 GLI1 BAIAP2L1 FOSL1 METTL1 CCN1 TCF4 NUP62 FLT3 LDB1 PARK7 KAT5 VIPAS39 SP4 PDE4B GLIPR2 CLUH RNF31 KPNA2 FDX1 TRIM55 CKAP4 GCH1 TFEB TNFSF14 ADAM12 RLIM ZNF32 EED ADAM10 FOXP3 PPARG SND1 SYMPK SHC1 LAMP2 CEBPB ZNF281 SMC1A DKK4 TRAF4 DHRS7 MTOR MAFA HCAR1 PRL FHIT HAS2 ARHGEF2 EIF3M STAM NSUN6 NRDE2 GJA1 FASN SERPINF1 BCL2L1 LRRFIP2 HFE NRXN1 MARK4 OSBPL8 NUMB HBB HOXC6 MAD2L1 CITED1 GPNMB AREG IL13 MED16 CERS6 DDB1 MGAT1 RC3H2 HERC3 EP300 ECE1 VIM FLOT2 SPI1 MGAT3 DIXDC1 BHLHA15 SPHK1 DACT1 TLR4 DES GNE RAB1B CDC20 FBXL17 H1-2 EZR NPPB HOXB4 MAPK7 FOXD3 MMP1 ARL6IP5 NKX3-1 USP26 DAB2 EDN1 INHBA KLF16 YAP1 OVOL2 RARB ATF6 ELF3 EIF5A2 NOG SULF2 SLC15A4 TINCR NUP205 POU2F2 ATAD3A NEDD4 GATA3 F10 RASSF1 FBN1 SRGN KLF4 BAG1 ARL4D TRIB1 PRKAA1 TWF1 CDK4 E2F2 SF3B3 ST6GALNAC1 CD40LG SOX9 UGT2B15 POU5F1 PFKFB3 GOLM1 HEXIM1 ARID2 SMOC2 HNF1A WNT3A EIF2A IL1B NEK2 MFF FGFR1 HGF RHOJ BMPR2 SBDS VPS25 FOXA1 PTPN23 TREM1 PRNP BHLHE40 NFIL3 ARID1A RASAL2 ASB2 C9orf72 IGF1 PHB2 CCN5 CAV1 TFAP2A PBRM1 CD44 ACVR2A NFIC SERPINB7 DCAF1 STUB1 AMOT DDX5 RFXAP PTEN ETV6 CALCR DDOST NUMBL SMAD3 ZIC5 MGP FCGRT CFLAR CELF1 ATM ERBB3 LYL1 RUNX1 PTH EPAS1 FFAR1 IL1A UBAP1 STK26 HIVEP1 TACSTD2 UFL1 CKAP2L FLCN HIC1 LGALS3 KPNB1 HIF1AN TWIST1 ITGA6 CEBPD ENG MLC1 IL6 ANKRD1 EREG NGEF HSPA9 EEF1G F2R CDC73 RNF187 SIN3A CDKN2A FA2H BMP2 RAB11FIP3 WDR1 CEBPA ZNF148 SORL1 ROBO3 AURKB KDM4D NR4A1 H2BC17 HHEX PIERCE1 CD274 UGT2B17 IFNAR2 EIF2AK1 PLAU SP1 RALA ESR2 THY1 PTPN9 LIN28B AZGP1 YBX3 KCNN4 STAT1 KL IGFBP3 KMT2D TCOF1 MAP3K14 APOE HMGA1 PPRC1 BPIFB1 HYAL1 MACROH2A1 IQGAP1 HOXD10 LIPA DLX1 TCHP STAG2 ACVRL1 SYNCRIP PLXND1 IL10 NR3C1 ZEB2 AXL JAG1 SNTB1 STING1 SSTR2 VTN CYP7B1 HOXA4 ATF4 PTTG1 PLEC ZBTB16 KDELR1 STX18 LMO2 SETD1A RARRES1 SETBP1 ATP5IF1 GDF2 CREB3L1 RFX7 MSI2 REL TRIM37 DMTF1 RUNX2 NSRP1 ERG GBP2 PLEK2 BCL2 IKZF1 ITGA11 DPY30 TNFSF12 CDH3 F7 FOXQ1 PREX1 FOXR1 NUDT16L1 RHOC KLHDC7B SERPINE1 STK24 IL2 MAPK1 YOD1 FICD IL4 TRIP13 PPP2R5E PTPRB ODC1 MAPK8 THBS4 LTBR PMP22 MYH9 ZBTB17 PRKCI OSCAR NPM1 ITGB6 CCNA1 NCAPG RXRA MIF TIFA SCYL2 RAC2 MAVS GFRA1 LOXL2 LNX2 CDH2 ARG1 HMOX1 PPARD LPIN1 RC3H1 ATG5 FBLN2 IRF2 FGF1 EPHA2 TP73 DDI2 ETV3 LACTB FAT1 GNL1 MACC1 MYOCD S100A14 SSRP1 NR1H2 NGLY1 CCT5 PDK1 MAP3K12 PAF1 PAX2 TAFAZZIN NELFA KDM3B BCL3 FGFR3 TMT1A NUCKS1 PLCD1 GATA6 CETP PRKAR1A TFRC PPARGC1A RNASEL IL1RN VHL CCL2 CREBBP EIF2AK2 EPCAM TRAIP SAFB FHL2 RARA MOAP1 SIX2 LATS1 PIM1 GSE1 TPM3 ADORA2B E2F8 BACH1 PA2G4 BMP4 CRTC3 SUV39H1 DNAJB6 RBCK1 PRDM1 ADAMDEC1 CBX5 UFC1 ITGA5 RELA SFN PTGES3 LGALS8 CXCR3 CBX3 BAG6 RHOA FBLIM1 BRMS1 SLPI ADRA1A GLIS1 CREB1 CIC EPRS1 TMTC3 ALG5 EDEM1 BATF2 PAK1 SNRPD1 TNFRSF9 ARNT CYB561A3 KDM4B KLHL5 KMT5B SNCA MAPK14 PRKAR2B KLF6 KDM3A OCLN ILK RBL2 MAGI1 MED1 SPZ1 NAMPT PTGS2 FASTKD4 SMAD5 ACSL5 ITGB4 MAP2K1 PLXNA4 PHF8 FOS HOXA5 KLK10 ANXA2 PLPP3 YBX1 RRAS2 E2F7 RTN4RL2 TEAD2 DSG2 MUC1 IDO1 CGAS FLI1 CIP2A BTG1 HOXA10 ADGRE2 MET RAB4A IL17A MSX2 WWTR1 USP8 KDM5B NFKBIA PADI2 RPL37 DNMT3A CDK11A GATA2 STAT5A BCOR USP36 MDM4 MAPK9 UBE2I GDF15 TGFB2 SMAD1 USP1 MSI1 HNF1B RAG2 ICAM1 SMARCD2 GJB1 C3AR1 LOXL3 CDK2 EZH2 CBX7 ERCC4 USP14 JUN THEM6 CTNNB1 TCP1 ZGPAT TGM2 EIF2AK4 LOXL1 ETS1 PAX8 ARG2 ALOX15B NDRG1 EHMT2 GAB2 SPTAN1 PAX5 CD40 L3MBTL1 ACVR1C H3C14 BDNF TNF AIF1 AURKA ZFP36 STAT3 CSNK2A1 TRPS1 CD3E IRF2BP1 FOXC2 CSF1 AGR2 IFIH1 NRG1 PNN PDLIM2 CLU WDR73 GPR15LG CDK5 RADIL MKNK1 CLASP2 DLL1 CXCR2 EIF2AK3 ARRB1 KRAS PGR RBM27 BRD4 AMOTL1 ZFP36L1 ISCU PDGFB IFNA2 UBA5 ICAM3 E2F1 FOXO1 CLIP1 U2AF2 TGFBR2 HEPACAM TNFSF13 STXBP3 NFYA LHX1 HLX GLI2 PEBP4 MYOC INSIG2 RNF34 APC ESRRB CERK SUPT16H VGLL3 IGF1R DDX24 TLR7 IL6R CD163 CD36 MYCN JMJD1C EHD1 ZBED6 ADGRG1 IGF2BP2 FOXC1 OGA SGO1 SIRT6 PSAP DDX17 PPP1R13B IRF9 ERBB2 MNT STX12 UPF2 HDAC1 DCLK1 FGA NEU2 SCUBE3 KDM1A TNFSF13B KLF17 CHEK1 METTL4 LRP6 POLE2 SAFB2 MGAT4C BLM HOXB1 TIMP2 MAP4 STIM1 NOTCH3 KLF7 GNA11 WT1 IBTK DHX9 TRIM29 DYSF ROR1 ATR AMOTL2 JMY FGFR4 OTUB1 HASPIN MAP3K7
